Source: Rummagene, which extracts columns of genes from supplementary tables. Genes are given as human symbols even where the study used another organism, and not in the table's order.

Genes (5): FHL1 FHL2 FHL3 FHL5 STX11
Column: br-56-s1-17.nxml--Disease
Caption: abnormalities known to be related to the onset of primary HLH are shown in **Table 1**  Gene mutations associated with hemophagocytic lymphohistiocytosisFHL1FHL2FHL3FHL4FHL5

Paper: PMC8094004
